Source: Rummagene, which extracts columns of genes from supplementary tables. Genes are given as human symbols even where the study used another organism, and not in the table's order.

Genes (1491): AASS, ABCA1, ABCA3, ABCB7, ABCC4, ABCC9, ABCD2, ABCD4, ABHD2, ABR, ACACA, ACACB, ACAP2, ACO1, ACOT11, ACOX1, ACSBG1, ACSL3, ACSL6, ACSS1, ACSS3, ACTG1, ACTN1, ACTN2, ACTN4, ACVR1, ACYP2, ADAM12, ADAMTS17, ADAMTS9, ADARB2, ADCY2, ADCY8, ADCY9, ADGRA3, ADGRB3, ADGRG1, ADGRL3, ADGRV1, ADRA1A, AEBP1, AEBP2, AFDN, AFF1, AFF3, AFF4, AGAP1, AGBL4, AGT, AHCTF1, AHCYL1, AHCYL2, AHDC1, AHI1, AHNAK, AIG1, AKAP10, AKAP12, AKAP13, AKAP6, AKAP9, AKT3, ALCAM, ALDH1A1, ALDH1L1, ALPK1, AMER2, AMMECR1, AMOT, ANGPT1, ANGPTL4, ANK3, ANKDD1A, ANKFN1, ANKIB1, ANKRD11, ANKRD12, ANKRD13C, ANKRD26, ANKRD28, ANKRD36, ANKRD36C, ANKS1B, ANO4, ANO5, ANO6, ANOS1, ANTXR1, ANXA4, AOPEP, AP2B1, AP3B1, APBA2, APC, APIP, APOL6, APPL2, AQP4, ARAP2, ARB2A, ARHGAP24, ARHGAP26, ARHGAP29, ARHGAP31, ARHGAP32, ARHGAP35, ARHGAP39, ARHGAP42, ARHGAP5, ARHGEF11, ARHGEF12, ARHGEF26, ARHGEF3, ARHGEF4, ARHGEF7, ARID1A, ARID1B, ARID4B, ARID5B, ARIH1, ARL15, ARMC3, ARMC9, ARMH1, ARPP21, ARRB1, ARRDC3, ARRDC4, ASAP1, ASAP2, ASAP3, ASCC3, ASH1L, ASPH, ASPNAT, ASRGL1, ASTN1, ASTN2, ASXL1, ASXL2, ATF6, ATG7, ATL2, ATP10B, ATP11A, ATP13A3, ATP13A4, ATP1A2, ATP1B2, ATP2B2, ATP2B4, ATP2C1, ATP6V1H, ATP8A1, ATP9A, ATRNL1, ATXN1, ATXN7L1, AUH, AUTS2, AVL9, B3GAT2, B4GALT5, BAALC, BABAM2, BACH2, BAG3, BANP, BARD1, BAZ2B, BBOX1, BBS2, BBX, BCAS3, BCKDHB, BCL2, BCL6, BCLAF1, BCR, BHLHE40, BICC1, BICD1, BICRAL, BLTP1, BMPER, BMPR1A, BMPR1B, BMPR2, BNC2, BOC, BPTF, BRD4, BRINP2, BRINP3, BRWD1, BSG, BTBD7, BTRC, C1RL, C1S, C1orf21, C2orf72, C3orf70, CA8, CABIN1, CABLES1, CACHD1, CACNA1A, CACNA1B, CACNA1C, CACNA2D1, CACNA2D3, CACNB2, CADM1, CADM2, CADPS, CALN1, CAMK1D, CAMK2D, CAMK2G, CAMK4, CAMSAP2, CAPZA1, CARMIL1, CASK, CASP7, CAST, CBFB, CCAR1, CCDC14, CCDC6, CCDC88A, CCDC91, CCND3, CCNH, CCNL1, CCSER1, CD44, CD46, CD47, CD59, CD81, CD99, CDC14A, CDC14B, CDC42BPA, CDC7, CDH10, CDH4, CDHR3, CDK14, CDK8, CDON, CDYL, CEBPD, CECR2, CELF1, CELF2, CELF4, CEP112, CEP128, CEP350, CEP85L, CEPT1, CERS6, CFAP47, CFAP54, CGNL1, CHD2, CHD9, CHI3L1, CHKA, CHL1, CHST11, CHST3, CHST9, CHSY1, CKB, CLASP1, CLASP2, CLEC16A, CLIC4, CLIP1, CLIP4, CLU, CMIP, CMSS1, CMYA5, CNN3, CNNM2, CNTN1, CNTN4, CNTN5, CNTNAP2, CNTNAP3, CNTNAP3B, CNTNAP5, COG5, COL21A1, COL23A1, COL4A1, COL4A2, COL5A3, COLEC12, COMMD10, COP1, COQ8B, CORO2B, CPD, CPE, CPEB2, CPEB3, CPEB4, CPNE8, CRADD, CRB1, CRIM1, CRISPLD1, CRYAB, CRYBG3, CSGALNACT2, CSMD1, CSMD3, CSRNP3, CTDSP2, CTDSPL, CTIF, CTNNA1, CTNNA2, CTNNB1, CTNND2, CTXND1, CUX1, CXXC5, CYB5B, CYFIP2, CYP27A1, CYRIA, DAAM1, DAAM2, DAB1, DAB2IP, DAP3, DAPK1, DARS1, DBI, DCAF5, DCC, DCHS2, DCLK1, DCLK2, DDR2, DDX5, DENND4A, DEPP1, DGKB, DGKG, DGKZ, DHRSX, DHX36, DIAPH2, DICER1, DIO2, DIP2B, DIP2C, DISP3, DIXDC1, DLC1, DLG2, DLGAP1, DMD, DMTF1, DNAAF9, DNAH7, DNAJC6, DNER, DNM3, DOCK1, DOCK3, DOCK4, DOCK5, DPH6, DPP10, DPP6, DPY19L1, DPY19L3, DPYSL2, DPYSL3, DRC11, DSCAM, DSCAML1, DSE, DST, DTNA, DTNBP1, DUSP22, DYM, DYNC2H1, EEF2K, EEPD1, EFEMP1, EFNA5, EFR3A, EGFR, EHBP1, EHMT1, EIF3E, EIF4G3, ELF2, ELL2, ELMO2, ELN, ELOVL5, EMID1, ENOSF1, ENOX1, ENSA, ENTREP1, EPAS1, EPB41L2, EPB41L4A, EPHA4, EPHA6, EPHB1, EPM2A, EPS15, EPS15L1, EPS8, ERBB4, ERBIN, ERC1, ERC2, ERCC6L2, ESRRG, ETNPPL, ETV1, ETV6, EVA1C, EXOC6B, EXT1, EYA1, EYA2, F3, FABP5, FABP7, FAF1, FAM107A, FAM120B, FAM135A, FAM135B, FAM13A, FAM13C, FAM171A1, FAM171B, FAM184A, FAM20C, FAM222B, FAR1, FARP1, FAT3, FBN1, FBXL17, FBXL20, FBXO11, FCHSD2, FERMT2, FERRY3, FEZ2, FGD4, FGF1, FGF12, FGF14, FGF2, FGFR1, FGFR2, FGFR3, FGGY, FHIT, FHOD3, FIGN, FKBP5, FLOT1, FLOT2, FLRT2, FMN2, FMNL2, FN1, FNDC3B, FOS, FOSL2, FOXJ3, FOXN3, FOXO1, FOXO3, FOXP1, FREM2, FRMD4A, FRMD5, FRMPD2, FRMPD4, FRYL, FSTL1, FTCDNL1, FTH1, FTL, FTO, FUT9, FYB2, FYN, GAB1, GAB2, GABBR1, GABRA2, GABRB1, GABRB3, GADD45A, GADD45B, GALNT10, GALNT13, GALNT15, GALNT16, GALNT18, GALNTL6, GAN, GAPDH, GARNL3, GAS6, GBF1, GCC2, GCLM, GDAP1, GFAP, GFPT2, GFRA1, GHR, GINS3, GJA1, GLCCI1, GLG1, GLI2, GLI3, GLIS3, GLO1, GLRX, GLUL, GMPR, GNA12, GNA14, GNAO1, GNAQ, GNG7, GOLGA4, GOLGB1, GOLM2, GPAM, GPC4, GPC5, GPC6, GPCPD1, GPD2, GPHN, GPI, GPM6A, GPM6B, GPR155, GPR37L1, GPR75-ASB3, GPT2, GRAMD1B, GRAMD1C, GRIA1, GRIA2, GRID1, GRID2, GRIK1, GRIK2, GRIK4, GRIN2C, GRIP1, GRK3, GRM3, GRM5, GRM7, GSE1, GUCY1A1, HDAC4, HDAC8, HDAC9, HECTD4, HELB, HEPACAM, HERC1, HERC4, HGF, HIF1A, HIF3A, HILPDA, HIP1R, HIPK2, HIPK3, HIVEP2, HIVEP3, HK1, HMBOX1, HMGB1, HMGCLL1, HMGCS1, HNRNPC, HOPX, HPSE2, HS3ST3A1, HS3ST3B1, HS3ST5, HS6ST1, HS6ST3, HSD17B12, HSP90AA1, HSPA1A, HSPB8, HTRA1, HYDIN, ID2, ID3, ID4, IDI1, IFI16, IFITM3, IFNAR1, IFNGR2, IFT43, IFT88, IGF1R, IGFBP5, IGFBP7, IGSF11, IKZF2, IL1R1, IL1RAP, IL1RAPL1, IL6R, IL6ST, IMMP2L, INPP4B, INPP5F, INTS10, IQCJ-SCHIP1, IQCK, IRAG1, IRS2, ITFG1, ITGA6, ITGA7, ITGAV, ITGB1, ITGB4, ITGB8, ITGBL1, ITM2C, ITPK1, ITPKB, ITPKC, ITPR1, ITSN1, JAK1, JARID2, JAZF1, JMJD1C, JUN, JUNB, KALRN, KANK1, KATNAL2, KAZN, KBTBD12, KCND2, KCND3, KCNE4, KCNIP1, KCNIP4, KCNJ10, KCNMA1, KCNN2, KCNN3, KCNQ3, KCTD1, KCTD16, KCTD3, KCTD8, KDM4C, KDM5A, KDM6A, KHDRBS3, KIAA0586, KIAA0930, KIAA1217, KIAA1328, KIDINS220, KIF1B, KIF21A, KIF26B, KIF6, KITLG, KLF12, KLF7, KLF9, KLHL24, KLHL32, KMT2E, KREMEN1, L3MBTL4, LAMA1, LARGE1, LARP4, LDLR, LDLRAD3, LDLRAD4, LGALS3, LGI1, LGI4, LGR4, LHFPL3, LHFPL6, LIFR, LIMCH1, LIMK2, LIMS1, LIX1, LMNTD1, LMO2, LMO3, LMOD1, LPP, LRFN5, LRIG1, LRMDA, LRP1B, LRPPRC, LRRC3B, LRRC4C, LRRC7, LRRFIP2, LRRTM4, LSAMP, LTBP1, LYN, MACF1, MACROD2, MAGI2, MAML2, MAML3, MAN1A1, MAN1C1, MAOB, MAP2, MAP3K13, MAP3K14, MAP3K5, MAP4, MAP4K3, MAP4K4, MAP7, MAPK1IP1L, MAPK4, MAPRE2, MARCHF1, MARCHF3, MARCHF6, MARK3, MAST4, MATN2, MBD5, MBNL1, MBNL2, MCC, MDFIC, MDGA1, MDGA2, MDM2, ME1, MED12L, MED13, MED13L, MED27, MEGF10, MEGF11, MEIS1, MEIS2, MERTK, METTL15, METTL2B, MFAP3L, MFHAS1, MGA, MGAT4C, MGAT5, MGLL, MGST1, MICAL3, MICALL2, MID1, MIDEAS, MIDN, MINK1, MKLN1, MLLT3, MMD2, MMP16, MNAT1, MPDZ, MPZL1, MRTFA, MRTFB, MSRA, MSX1, MT-CO3, MT1G, MT1M, MT1X, MT2A, MTCL1, MTHFD1L, MTM1, MTMR1, MTMR10, MTMR3, MTR, MYH9, MYO10, MYO18A, MYO1E, MYO9A, MYT1L, N4BP2L1, NAALADL2, NACC2, NALCN, NALF1, NAMPT, NAV1, NAV2, NAV3, NBAS, NBEA, NCAN, NCEH1, NCKAP1, NCKAP5, NCOA1, NCOA7, NCOR1, NDRG1, NDRG2, NEDD4L, NEGR1, NEK6, NEK7, NEO1, NFAT5, NFE2L2, NFIA, NFIB, NHS, NHSL1, NKAIN2, NKAIN3, NLGN1, NLGN4X, NLGN4Y, NMD3, NOCT, NOD1, NOL10, NOL4, NOVA1, NPAS3, NPL, NR3C2, NRCAM, NRG2, NRP1, NRXN1, NRXN3, NSD3, NSMCE2, NT5C2, NTM, NTRK2, NTRK3, NUFIP2, NUMB, NUP98, NWD1, OAF, OGA, OGFRL1, OLFM2, OPCML, OPHN1, ORC3, OSBPL1A, OSBPL3, OSBPL6, OSGIN2, OSMR, OTUD7A, OTUD7B, OXR1, P2RX7, P2RY14, PACRG, PACS1, PALLD, PAM, PAMR1, PARD3, PARD3B, PARP9, PAXBP1, PBX1, PBX3, PCCA, PCDH15, PCDH7, PCF11, PCGF5, PCLO, PCM1, PCNX2, PCSK5, PDE3B, PDE4B, PDE4D, PDE4DIP, PDE7B, PDGFRB, PDLIM5, PDS5A, PDXK, PDZD2, PDZRN4, PEAK1, PER3, PEX5L, PFKFB2, PFKFB3, PGCKA1, PGK1, PHACTR1, PHACTR3, PHC2, PHC3, PHF14, PHF21A, PHF21B, PHIP, PHLDB1, PHLPP1, PHYHD1, PHYHIPL, PIAS1, PID1, PIK3C2A, PIK3IP1, PIK3R1, PIP4K2A, PIP5K1B, PIR, PITPNC1, PJA2, PKIA, PKM, PLAGL1, PLCB1, PLCE1, PLEC, PLEKHA5, PLEKHA6, PLEKHG1, PLOD2, PLPP1, PLPP3, PLSCR1, PLSCR4, PLXDC2, PLXNA2, PML, PMP2, PMP22, PNKD, PNPLA8, POLA1, POLK, POU2F1, POU6F2, PPARA, PPARGC1A, PPFIA1, PPFIA2, PPM1B, PPM1L, PPP1CB, PPP1R12A, PPP1R12B, PPP1R9A, PPP2R2A, PPP2R2B, PPP2R2C, PPP2R5C, PPP3CA, PPP3CC, PRAG1, PRCP, PRDM16, PREX2, PRICKLE2, PRKAG2, PRKCA, PRKCE, PRKG1, PRKN, PROS1, PRPSAP1, PRR5, PRRC2B, PRRC2C, PRRX1, PRTG, PSAT1, PSD2, PSD3, PSMA1, PSMG4, PTCH1, PTCHD1, PTGDS, PTK2, PTN, PTPN12, PTPN13, PTPN4, PTPN9, PTPRD, PTPRE, PTPRF, PTPRG, PTPRJ, PTPRK, PTPRN2, PTPRZ1, PTTG1IP, PXDC1, RAB11A, RAB11FIP2, RAB27A, RAB28, RAB31, RAB3GAP2, RAB5A, RAB7A, RABGAP1L, RAD51B, RALGAPA1, RALGAPA2, RALGDS, RANBP3L, RANBP9, RAP1B, RAPGEF2, RARS2, RASA3, RASD1, RASGRF1, RASL12, RBFOX1, RBFOX2, RBMS3, RBPMS, RELCH, RELL1, RERE, RERG, RETREG1, REV3L, RFTN1, RFTN2, RFX3, RFX4, RFX7, RGCC, RGL1, RGS12, RGS20, RGS7, RGS9, RHBDL3, RHEB, RHOB, RHOBTB3, RHOJ, RHPN1, RIGI, RIMS1, RIMS2, RIN2, RIPK2, RNF130, RNF144A, RNF150, RNF182, RNF19A, RNF217, RNF220, RNF38, RNPC3, ROBO1, ROBO2, RORA, RORB, RPTOR, RTN4, RUBCN, RUBCNL, RUFY3, RUNX1T1, RYBP, RYR3, S100B, SAMD12, SAMD4A, SAMD4B, SASH1, SBF2, SCAPER, SCARA3, SCD5, SCFD2, SCLT1, SCMH1, SDC4, SDCCAG8, SDK1, SEC14L1, SEL1L3, SEMA3A, SEMA3B, SEMA4B, SEMA5A, SEMA6A, SEMA6D, SENP7, SEPTIN11, SEPTIN7, SEPTIN9, SERGEF, SERINC5, SERPING1, SERPINI2, SESN1, SESN3, SETBP1, SETD2, SETD5, SEZ6L, SFMBT2, SFXN5, SGCD, SGIP1, SGK1, SGK3, SGMS1, SH3GL2, SH3GLB1, SH3PXD2B, SH3RF1, SH3RF3, SHANK2, SHISA5, SHISA6, SHROOM3, SHTN1, SIN3A, SIPA1L2, SLC15A2, SLC16A9, SLC1A2, SLC1A3, SLC1A4, SLC20A2, SLC22A23, SLC24A3, SLC24A4, SLC25A12, SLC25A18, SLC25A26, SLC25A37, SLC25A48, SLC35D4, SLC35F1, SLC35F5, SLC38A1, SLC39A11, SLC39A14, SLC43A2, SLC44A3, SLC4A4, SLC6A1, SLC6A11, SLC7A2, SLC8A1, SLC9A9, SLC9B2, SLCO1C1, SLCO3A1, SLF2, SLMAP, SMAD1, SMAD3, SMAD9, SMARCA1, SMARCA2, SMC5, SMG1, SMG6, SMIM12, SMURF2, SMYD3, SNAP25, SNAP91, SNCAIP, SND1, SNED1, SNORC, SNTA1, SNTB1, SNTG1, SNX13, SNX19, SOCS3, SOD2, SORBS1, SORBS3, SORCS2, SORT1, SOX5, SOX9, SP110, SPAG1, SPAG16, SPARC, SPATA6, SPECC1, SPIDR, SPOCK1, SPON1, SPPL2A, SPPL3, SPRED1, SPRED2, SPRING1, SQSTM1, SRGAP3, SRPK2, SRSF7, SSBP2, SSH2, SSX2IP, ST3GAL1, ST6GAL1, ST6GAL2, ST6GALNAC3, ST8SIA1, STAG1, STARD13, STAT3, STAT5B, STAU1, STK17B, STK24, STK3, STK32A, STOM, STUM, STX8, STXBP5, STXBP5L, SUGCT, SULF1, SUSD6, SYBU, SYNE1, SYNM, SYT11, SYT17, TAB2, TACC1, TAFA1, TAFA2, TAFA5, TANC1, TANK, TAOK1, TAOK3, TBC1D1, TBC1D15, TBC1D22A, TBC1D24, TBC1D5, TBCA, TBCK, TBL1X, TBL1XR1, TCF12, TCF4, TCF7L2, TEAD1, TENM2, TENM4, TENT2, TERF2IP, TEX2, TEX9, TFDP2, TGFB2, TGFBR3, THRB, THSD4, THSD7A, TIAM1, TIAM2, TIMP2, TIPARP, TLN2, TMBIM1, TMCC1, TMCC2, TMED10, TMEM108, TMEM117, TMEM132B, TMEM132C, TMEM132D, TMEM150C, TMEM164, TMEM165, TMEM178B, TMEM184B, TMEM87A, TMT1A, TMTC1, TMTC2, TNC, TNFRSF1A, TNIK, TNKS, TNR, TNRC6A, TNRC6B, TNRC6C, TNS1, TNS2, TNS3, TOGARAM2, TOM1L2, TOX, TP53, TP53BP2, TPCN1, TPD52L1, TPST1, TRAF3, TRAF3IP2, TRAK1, TRAPPC12, TRAPPC9, TRIM33, TRIM44, TRIM9, TRIO, TRIP12, TRMT9B, TRPM3, TRPM7, TRRAP, TSC22D1, TSHZ2, TSLIG1, TSPAN5, TTC19, TTC3, TTLL5, TTYH1, TUBB2B, TULP3, TXNIP, UBAC2, UBASH3B, UBC, UBE2B, UBE2D3, UBE2E2, UBE2H, UBR1, UBR3, UGCG, UGP2, ULK2, ULK4, UNC5C, UNC5D, UNC79, UNC80, USH1C, USP34, USP47, USP54, UST, UTRN, VAV2, VAV3, VCAN, VCL, VGLL4, VPS13B, VPS13C, VPS13D, VPS53, VTI1A, VWA3A, VWA8, VWCE, WARS1, WASF2, WASF3, WDFY3, WDR17, WDR45, WDR49, WIF1, WIPF1, WLS, WNK2, WSB1, WTAP, WWC1, WWOX, WWTR1, XKR4, XKR6, XRCC5, XYLT1, YAP1, YBX3, YLPM1, YTHDF1, YY1AP1, ZBTB16, ZBTB35, ZC2HC1A, ZC3H12C, ZCCHC24, ZCCHC7, ZDHHC2, ZEB1, ZEB2, ZFAND3, ZFAND5, ZFHX3, ZFHX4, ZFP36, ZFP36L1, ZFP36L2, ZFPM2, ZFYVE28, ZHX3, ZIC1, ZNF292, ZNF345, ZNF44, ZNF516, ZNF518A, ZNF608, ZNF638, ZNF704, ZNF708, ZNF721, ZNF790, ZNF98, ZNRF2, ZNRF3, ZSCAN18, ZSWIM6
Column: 41586_2025_9534_MOESM3_ESM.xlsx-Supplementary_Table_10-Supplementary_Table_10_DEGs_of_Astrocytes_in_snRNAseq_Dataset

Genes (600): AASS, ABCA1, ABCC9, ABCD2, ABCD4, ACOT11, ACSBG1, ACSL6, ACSS1, ACSS3, ACTN1, ACVR1, ADCY2, ADCY9, ADGRB3, ADGRV1, ADRA1A, AFF1, AFF4, AHCYL1, AHCYL2, AHI1, AKAP10, AKAP12, AKAP13, AKT3, ALCAM, ALDH1L1, ANGPTL4, ANK2, ANKRD11, ANKRD12, ANKRD28, ANKRD36C, ANO5, ANO6, ANOS1, ANTXR1, AOPEP, AP3B1, AP3B2, APOL6, ARHGAP35, ARHGAP39, ARHGEF3, ARHGEF4, ARID1A, ARID5B, ARL17B, ARRDC3, ASAP1, ASAP3, ASH1L, ASPH, ASRGL1, ASTN2, ASXL1, ATP10B, ATP11A, ATP13A4, ATP1A2, ATP2B4, ATP6V1H, ATP9B, AUH, B4GALT5, BAALC, BABAM2, BACH2, BAG3, BARD1, BCL2, BCL2L14, BCL6, BCLAF1, BCR, BICD1, BMP2K, BMPER, BMPR1A, BMPR1B, BMPR2, BOC, BRINP1, BRINP2, BRINP3, C1RL, C3orf70, CABIN1, CACHD1, CACNA1C, CACNA2D3, CACNB2, CADM2, CADPS, CALN1, CAMK2D, CAMK2G, CAMK4, CAST, CBFB, CD44, CD99, CDC14B, CDC7, CDH10, CDHR3, CEBPD, CECR2, CEP112, CEP350, CEP85L, CGNL1, CHD2, CHI3L1, CHKA, CHST11, CHST3, CHSY1, CKB, CLIC4, CLIP1, CLU, CLYBL, CMIP, CNN3, CNTN1, CNTNAP3, CNTNAP3B, COL4A2, COL5A3, COLEC12, CORO2B, CPEB4, CPNE8, CRB1, CRIM1, CRISPLD1, CRYBG3, CST3, CTNNA1, CTNNA2, CTNND2, CTXND1, CYB5B, DAAM1, DAAM2, DAB2IP, DCAF5, DDR2, DENND4A, DEPP1, DGKB, DICER1, DIP2B, DIP2C, DLC1, DNAAF9, DNER, DOCK4, DPP6, DPY19L1, DPY19L3, DPYSL2, DST, DTNA, EGFR, ELF2, ELL2, ENOSF1, ENTREP1, EPAS1, ERBIN, ESRRG, ETNPPL, ETV6, EVA1C, EXT1, F3, FAM107A, FAM120B, FAM135A, FAM171A1, FAM171B, FAM184A, FAM20C, FARP1, FAT3, FGF1, FGF2, FGFR1, FGFR2, FGFR3, FHIT, FIGN, FKBP5, FLOT2, FLRT2, FMN2, FMNL2, FN1, FNDC3B, FOXO1, FOXO3, FOXP1, FSTL1, FUT9, FYN, GAB1, GAB2, GABBR1, GABRA2, GADD45A, GADD45B, GALNT16, GALNT18, GFAP, GFRA1, GJA1, GLG1, GLI2, GLI3, GLIS3, GNA12, GNA14, GPCPD1, GPHN, GPI, GPM6A, GPM6B, GPT2, GRAMD1C, GRAMD2B, GRIA2, GRIA4, GRM3, HDAC4, HELB, HEPN1, HILPDA, HIP1R, HIPK2, HIPK3, HIVEP2, HK1, HMBOX1, HNRNPC, HOPX, HPSE2, HS3ST5, HSP90AA1, IGF1R, IGFBP7, IL1R1, IL6R, IMMP2L, INPP5F, INTS10, IRAG1, IRS2, ITGA6, ITGAV, ITGB4, ITPKB, ITPKC, ITSN1, JAK1, JARID2, KALRN, KANSL1, KCND3, KCNMA1, KCNQ3, KCTD3, KDM4C, KIAA0586, KIF1B, KLF7, KLKB1, LDLR, LDLRAD3, LDLRAD4, LGALS3, LGI1, LHFPL6, LIFR, LIMK2, LIMS1, LMO3, LPP, LRIG1, LRMDA, LRRC3B, LRRC4C, LRRC7, LRRN1, LRRTM4, LUC7L3, MACF1, MAN1C1, MAOB, MAP3K13, MAP3K14, MAP3K5, MAP4, MAP4K4, MAP7, MAPK4, MAPRE2, MAPT, MARCHF3, MARK3, MAST4, MBNL1, MBNL2, MCC, MDM2, MED12L, MED13L, MEGF10, MFAP3L, MFHAS1, MGA, MGAT4C, MIDN, MINK1, MRTFB, MSRA, MT-ATP6, MT-CO1, MT-CO2, MT-CO3, MT-ND4, MT1M, MT1X, MTHFD1L, MTMR3, MTR, MYH9, MYO10, MYO1E, MYO9A, NAMPT, NAV1, NAV2, NCKAP5, NCOR1, NDRG1, NDRG2, NEK6, NEO1, NFAT5, NFIA, NFIB, NHSL1, NKAIN3, NOD1, NRCAM, NRG2, NRP1, NRXN1, NSD3, NT5C2, NTM, NTRK2, NTRK3, OGA, OPHN1, OSBPL3, OSBPL6, OSMR, OTUD7B, PALLD, PAM, PARD3B, PBX1, PCCA, PCGF5, PCLO, PDE3B, PDE7B, PDZD2, PER3, PFKFB3, PGCKA1, PHACTR3, PHF21A, PHF21B, PHLPP1, PIK3C2A, PIK3R1, PIP4K2A, PITPNC1, PLAGL1, PLD5, PLEKHA6, PLEKHG1, PLOD2, PLPP3, PLSCR1, PLSCR4, PML, PMP22, PNPLA8, PON2, POU6F2, PPARGC1A, PPFIA1, PPM1K, PPP1CB, PPP1R9A, PPP2R5C, PPP3CC, PRAG1, PRDM16, PRKCA, PROS1, PRRC2B, PRRX1, PSD2, PSMG4, PTCHD1, PTN, PTPN9, PTPRD, PTPRF, RAB11A, RALGAPA2, RALGDS, RANBP9, RASD1, RBFOX2, RBMS3, RBPMS, RDX, RELL1, RETREG1, REV3L, RFTN1, RFX4, RGCC, RGL1, RGS20, RGS7, RHBDL3, RHOBTB3, RIGI, RIMS1, RIN2, RNF150, RNF182, RNF19A, RNF217, RORA, RORB, RTN4, RUFY3, RUNX1T1, RYR3, S100B, SAMD4A, SAMD4B, SCARA3, SEC14L1, SEMA4B, SEPTIN9, SERGEF, SERINC5, SERPING1, SETD5, SFMBT2, SFXN5, SGCD, SGK3, SHROOM3, SLC15A2, SLC1A2, SLC1A3, SLC20A2, SLC22A23, SLC24A3, SLC25A18, SLC25A37, SLC35D4, SLC38A1, SLC39A14, SLC43A2, SLC44A3, SLC4A4, SLC6A11, SLC7A11, SLC9A9, SLC9B2, SLF2, SMAD1, SMAD3, SMG6, SMURF2, SND1, SOD2, SORBS1, SP110, SPARCL1, SPATA6, SPOCK1, SSBP2, ST3GAL1, ST6GAL1, ST8SIA1, STAT3, STAU1, STK24, STK3, STOM, STUM, STXBP5, SULF1, SUSD6, SYBU, SYT17, TAB2, TAFA1, TANC1, TBC1D15, TBC1D22A, TBL1X, TCF7L2, TENM4, TGFBR3, TIPARP, TLN2, TMBIM1, TMCC2, TMEM132B, TMEM132C, TMEM164, TMEM184B, TMTC1, TMTC2, TNIK, TNRC6A, TNS2, TP53, TPCN1, TPD52L1, TPST1, TRAF3, TRIO, TRPM3, TSC22D1, TTC19, TTC7B, TULP3, TXNIP, UBAC2, UBASH3B, UBE2B, UBE2D3, UBE2H, UGCG, ULK2, UNC5C, UNC5D, UNC80, UTRN, VAV2, VAV3, VPS13D, WARS1, WASF2, WASF3, WIF1, WIPF1, WLS, WTAP, WWOX, WWTR1, XPO1, YAP1, YBX3, YTHDF1, ZBTB16, ZCCHC24, ZDHHC2, ZFHX3, ZFP36, ZFP36L2, ZFYVE28, ZIC1, ZNF292, ZNF345, ZNF44, ZNF516, ZNF608, ZNF638, ZNF708, ZNF721, ZNF98, ZNRF3, ZSWIM6
Column: 41586_2025_9534_MOESM3_ESM.xlsx-Supplementary_Table_10-Unnamed_9

Genes (566): AASS, ABCC9, ACSBG1, ACSS3, ACTB, ACTG1, ADAMTS17, ADCY2, ADCY8, ADGRA3, ADGRL3, AFDN, AFF1, AFF4, AGBL4, AGT, AHCYL1, AHI1, AHNAK, AIG1, AKAP10, AKAP12, AKAP13, AKT3, ALDH1L1, ALDOC, ANKRD12, ANKRD28, ANKRD36, ANKRD36C, ANKRD44, APIP, APOE, ARB2A, ARGLU1, ARHGAP24, ARHGAP26, ARHGAP35, ARHGEF3, ARID1B, ARID4B, ARIH1, ARL17B, ARMH3, ASH1L, ASPH, ASPNAT, ATE1, ATF6, ATG7, ATOSA, ATP10B, ATP1B2, ATP5ME, ATP9A, ATP9B, ATXN1, AUH, AVL9, BAALC, BABAM2, BACH2, BAG3, BBX, BCAS3, BCKDHB, BCL2, BCL2L14, BCL6, BICD1, BLTP1, BMPR1B, BMPR2, BOC, BOD1L1, BRINP1, BSG, C1orf21, C3orf70, CAB39L, CABLES1, CACHD1, CACNA2D3, CACNB2, CADM1, CADM2, CAMK2D, CAMK2G, CBFA2T2, CCDC88A, CCDC91, CCND3, CD81, CDC14A, CDC42BPA, CDH2, CDH20, CDK14, CDK19, CDKAL1, CELF2, CEP112, CEP128, CEP170, CEP350, CGNL1, CHD2, CHD6, CLASP1, CLIC4, CLIP1, CLIP4, CLU, CMSS1, CNN3, CNOT4, CNTN1, CNTNAP3, CNTNAP3B, COG5, COL5A3, COLEC12, CPE, CPEB3, CPEB4, CPNE8, CPQ, CRIM1, CSGALNACT1, CSRP1, CSTPP1, CTNNA1, CTSD, CYB5B, DAAM1, DAAM2, DCHS2, DCLK1, DENND1A, DENND4A, DHRSX, DIP2B, DLC1, DLG2, DMGDH, DNAH7, DNM3, DOCK1, DOCK4, DPP6, DPYSL2, DRC11, DST, DTNA, DTNB, DYM, EEF2K, EFEMP1, EFR3A, EGLN3, ELF2, ELOVL5, ENTREP1, EPHA4, EPHA6, EPHX1, EPS15, ERBB4, ERBIN, ERC1, ETNPPL, ETV6, EXOC4, EYA1, FAF1, FAM107A, FAM135A, FAM13C, FAM193A, FARP1, FBXL17, FBXL20, FBXO42, FCHSD2, FGD4, FGF2, FGFR2, FIGN, FKBP5, FLRT2, FMN2, FNBP1, FNDC3B, FOXG1, FOXO1, FOXO3, FOXP1, FRMD4A, FTH1, FTO, FUT8, FYN, GAB1, GAB2, GABBR1, GABRB1, GABRG1, GAN, GAREM1, GFAP, GIGYF2, GJA1, GLG1, GLIS3, GLUL, GNA12, GNA14, GNAQ, GOLGA4, GPHN, GPR37L1, GPT2, GRAMD2B, GRIA1, GRIA2, GRIA4, HDAC8, HDDC2, HEPACAM, HIF3A, HIP1R, HIPK2, HIPK3, HIVEP2, HMBOX1, HPSE2, HSD17B12, IFT88, IGF1R, IGFBP7, INSR, INTU, IRAG1, IRS2, ITFG1, ITGA7, ITGB4, ITGB8, ITM2C, ITPKB, ITSN1, JARID2, JMJD1C, KALRN, KANSL1, KCND3, KCNQ3, KDM4C, KDM6A, KIAA1328, KLF7, KLF9, KLHL32, LDLRAD4, LGR4, LHFPL6, LIN52, LONP2, LPP, LRIG1, LRP1B, LRRC1, LRRC7, LRRTM4, LUC7L3, LYPD6, MACROD2, MAGI2, MAGI3, MAML2, MAOB, MAP2K5, MAP3K5, MAP4, MAP4K4, MAP4K5, MAP7, MAPRE2, MARCHF6, MARK3, MAST4, MBD5, MBNL2, MED12L, MED13L, MEIS2, MERTK, METTL15, MFHAS1, MGAT4C, MINK1, MKLN1, MMD2, MRAS, MRTFB, MT-ATP6, MT-CO1, MT-CO2, MT-CO3, MT-ND1, MT-ND3, MT3, MTHFD1L, MTM1, MTMR1, MTUS1, MYO9A, NADK2, NALCN, NAV2, NBEA, NCAN, NCOA1, NCOR1, NDRG2, NEBL, NEK7, NEO1, NFAT5, NFE2L2, NFIA, NFIB, NMD3, NOL4, NPAS3, NR3C2, NRCAM, NRP1, NSD3, NSMCE2, NTRK3, OGA, OPHN1, OSBPL11, OSBPL1A, OSMR, OTUD7A, OTUD7B, P2RY14, PALLD, PAM, PARD3, PARD3B, PATJ, PBXIP1, PCCA, PCDH7, PCGF5, PCLO, PCNX1, PDE4D, PDE5A, PDLIM5, PDS5A, PDZRN4, PHF21A, PIAS1, PIGN, PIK3IP1, PIP4K2A, PIR, PITPNC1, PLCB1, PLCH1, PLD5, PLEKHA5, PLEKHG1, PLSCR4, PMP22, PNISR, PNPLA8, POGZ, POLA1, POU2F1, PPFIA2, PPP1R12B, PPP2R2B, PPP2R5C, PREX2, PRKCA, PRKG1, PRKN, PRRC2B, PSAP, PSD2, PSD3, PSMG4, PSPC1, PTCHD1, PTPN13, PTPN9, PTPRK, PTPRM, PTPRZ1, PUM1, RAB30, RAD51B, RANBP3L, RAPGEF2, RAPGEF3, RB1CC1, RBMS3, RDX, REPS1, RERE, RERG, REV3L, RFX3, RFX4, RGL1, RHOBTB3, RHOT1, RIN2, RIPOR2, RNF150, RNF19A, RNF220, RPL23A, RPS25, RPS27, RUFY3, RYR3, S100B, SAMD4A, SASH1, SAT1, SBF2, SCAPER, SCARA3, SDC4, SDCCAG8, SEMA4B, SEMA5A, SENP5, SERGEF, SERINC5, SERPINE2, SETD2, SFXN5, SGK3, SGMS1, SHISA6, SHOC1, SIK3, SLC14A1, SLC1A3, SLC1A4, SLC20A2, SLC22A15, SLC38A1, SLC39A11, SLC44A2, SLC44A3, SLC4A4, SLC7A11, SLC7A2, SLC9A9, SMAD1, SND1, SON, SORBS1, SORT1, SOX5, SOX6, SOX9, SPARCL1, SPON1, SPPL3, SSBP2, ST7, ST8SIA1, STARD13, STAT3, STK3, STON2, STOX1, STRN3, STXBP5, STXBP6, SYBU, SYT17, TAB2, TAFA1, TAOK1, TBL1X, TCF4, TCF7L2, TEAD1, TEX9, TFDP2, TGFB2, TGFBR3, THSD7A, TJP1, TMBIM1, TMBIM6, TMCC1, TMEM117, TMEM132B, TMEM132C, TMEM164, TMTC2, TNIK, TNKS, TNRC6B, TNRC6C, TOX, TPD52L1, TPST1, TRIO, TRPC1, TRPS1, TSC22D1, TSPAN5, TTC28, TTN, TTYH1, TUBB2B, TULP3, TXNIP, UBAC2, UBE2E3, UBE2H, UBE2R2, ULK2, UNC5C, UNC5D, UPF3A, USP47, USP54, UTRN, UTY, VPS13B, VPS13D, VSIR, VTI1A, WASF2, WBP2NL, WDFY2, WDFY3, WDR59, WFS1, WLS, WWTR1, YAP1, ZBTB16, ZBTB20, ZCCHC7, ZFAND3, ZFHX3, ZFP36L1, ZFPM2, ZNF254, ZNF438, ZNF608, ZNF98
Column: 41586_2025_9534_MOESM3_ESM.xlsx-Supplementary_Table_10-Unnamed_18

Genes (422): ABCC9, ABI2, ACOT11, ACTB, ADAMTS17, ADCY2, ADGRB3, ADGRV1, AGT, AHCYL2, AKT3, ALCAM, ALDH7A1, AMOT, ANGPTL4, ANK2, ANKRD44, ANKS1B, ANO5, ANO6, AP3B1, AP3B2, APOE, ARHGAP24, ARHGEF3, ARHGEF4, ASPNAT, ASTN1, ASTN2, ATG7, ATP11A, ATP13A4, ATP1A2, ATP2B4, ATP8A1, BAALC, BAG3, BBS2, BCAS3, BCKDHB, BCL6, BCR, BMP2K, BRINP2, BRINP3, BSG, C1orf21, CABLES1, CACHD1, CACNA1C, CACNB2, CADM1, CADM2, CAMK2G, CAMK4, CAMKMT, CARMIL1, CCDC91, CCND3, CD44, CD81, CDC42BPA, CDH10, CDH2, CDH20, CDH4, CDHR3, CEBPD, CELF2, CGNL1, CHI3L1, CHKA, CKB, CLIC4, CLIP4, CLU, CMIP, CNN3, CNTN1, COLEC12, CPE, CPEB3, CPNE8, CPQ, CRB1, CRIM1, CRISPLD1, CSGALNACT1, CSRP1, CST3, CSTPP1, CTDSPL, CTNNA2, CTNND2, CTSD, DAB2IP, DDIT4, DENND1A, DGKB, DGKG, DICER1, DLC1, DMD, DMGDH, DNAH7, DNER, DNM3, DOCK5, DPP6, DST, EFEMP1, EGFR, EGLN3, ELL2, ENTREP1, EPAS1, EPHA4, EPHA6, EPS15, ERBB4, ESRRG, ETNPPL, ETV6, EXOC4, EYA1, EYA2, F3, FAM171A1, FAM171B, FAM20C, FBXL17, FBXL7, FER, FGD4, FGD6, FGF2, FGFR3, FHIT, FHOD3, FKBP5, FLRT2, FMNL2, FN1, FNBP1, FOXN3, FRS2, FTH1, FUT9, FYN, GABBR1, GABRA2, GABRB1, GADD45A, GADD45B, GALNT16, GALNT18, GAREM1, GFAP, GFRA1, GJA1, GLCCI1, GLI2, GLI3, GLRX, GLUL, GNAQ, GPC5, GPCPD1, GPI, GPM6A, GPM6B, GPR37L1, GPR75-ASB3, GRAMD1C, GRAMD2B, GRK3, GRM3, HEPACAM, HEPN1, HIF3A, HILPDA, HIPK3, HOPX, HPSE2, HS3ST5, IGF1R, IGSF11, IMMP2L, INPP5F, INTS10, ITFG1, ITGB8, ITPKC, ITSN1, KCND3, KCNMA1, KCNN3, KCNQ3, KCTD3, KCTD8, KIAA1958, KIF13A, KIF1B, KLF12, KLHL32, LAMA1, LDLRAD3, LDLRAD4, LGALS3, LGI1, LGR4, LIMS1, LMO3, LRBA, LRIG1, LRP1B, LRRC3B, LRRC4C, LRRC8A, LRRTM4, LSAMP, LYPD6, MACF1, MAGI2, MAN1C1, MAOB, MAP2K5, MAP3K13, MAP3K14, MAPK10, MAPRE2, MARCHF3, MARCHF6, MEGF10, MEGF11, MEIS2, MERTK, MFAP3L, MFHAS1, MGAT4C, MID1, MLC1, MRAS, MRTFB, MT-ATP6, MT-CO1, MT1X, MT2A, MTSS2, MYH9, NADK2, NAMPT, NAV1, NAV3, NCAM1, NCAM2, NCKAP5, NDRG1, NEBL, NEK6, NFIA, NFIB, NHSL1, NKAIN3, NOTCH2, NRG2, NRG3, NRP1, NRXN1, NTRK2, NWD1, OSBPL11, OSMR, PARD3, PBX1, PBXIP1, PCDH7, PCDH9, PCLO, PDE3A, PDE4D, PDE4DIP, PDE7B, PDLIM5, PGCKA1, PHACTR3, PHLPP1, PIK3C2A, PIK3R1, PLAGL1, PLCB1, PLCH1, PLOD2, PLPP1, PLPP3, PLSCR1, PLSCR4, PON2, POU2F1, POU6F2, PPARGC1A, PPFIA1, PPFIA2, PPP1R1B, PPP1R9A, PRAG1, PRKG1, PRKN, PSAP, PTCH1, PTPRD, PTPRG, PTPRZ1, QKI, RAB11A, RAB30, RALGDS, RANBP3L, RAPGEF2, RELL1, REPS1, RERG, RFTN2, RFX3, RGL1, RGS20, RHBDL3, RHOT1, RORA, RORB, RPS25, RPS27, SAMD4A, SASH1, SAT1, SCARA3, SDC4, SERPINE2, SESN3, SGCD, SGIP1, SGK3, SH3RF1, SHROOM3, SIK3, SLC14A1, SLC15A2, SLC18B1, SLC1A2, SLC1A4, SLC25A33, SLC25A37, SLC35F1, SLC39A11, SLC39A14, SLC44A3, SLC6A11, SLC7A11, SMAD3, SMYD3, SNTA1, SOD2, SORBS1, SOX6, SPARCL1, SPON1, SPPL3, SRGAP1, ST3GAL1, ST7, ST8SIA1, STK24, STON2, STOX1, STXBP6, SUMF1, SUSD6, TBC1D5, TCF4, TENM2, TENM4, TIPARP, TMBIM6, TMEM164, TMT1A, TMTC2, TNIK, TNKS, TNRC6A, TNRC6B, TNS2, TOX, TPD52L1, TPST1, TRPM3, TRPS1, TSC22D2, TTC28, TTYH1, UBASH3B, VAV3, WIPF1, WWOX, XPO1, YBX3, YTHDF1, ZBTB20, ZC3H12C, ZCCHC24, ZCCHC7, ZFAND3, ZFAND6, ZFHX4, ZFP36, ZFP36L1, ZFPM2, ZFYVE28, ZIC1, ZNF521, ZNF609, ZNRF3, ZSWIM6
Column: 41586_2025_9534_MOESM3_ESM.xlsx-Supplementary_Table_10-Unnamed_27

Genes (487): AASS, ABCC9, ABCD2, ACOT11, ACSBG1, ACSL6, ACSS1, ACSS3, ADCY2, ADCY8, ADCY9, ADGRL3, ADRA1A, AFDN, AFF1, AFF4, AGBL4, AGT, AHCYL1, AHI1, AHNAK, AKAP10, AKAP12, AKAP13, AKT3, ALDH1L1, ANGPTL4, ANKRD12, ANKRD28, ANKRD36C, ANO5, ANO6, ANOS1, ANTXR1, AOPEP, AP3B1, APOE, ARGLU1, ARHGAP26, ARHGAP35, ARHGEF3, ARID1A, ARID1B, ARID5B, ARL17B, ASAP1, ASAP3, ASH1L, ASPH, ASTN2, ATG7, ATP10B, ATP13A4, ATP1A2, ATP1B2, ATP2B4, ATP9B, ATXN1, AUH, BAALC, BABAM2, BACH2, BAG3, BARD1, BBX, BCL2, BCL2L14, BCL6, BICD1, BMPR1A, BMPR1B, BMPR2, BOC, BOD1L1, BRINP1, BRINP2, BSG, C3orf70, CABLES1, CACHD1, CACNA1C, CACNA2D3, CACNB2, CADM1, CAMK2D, CAMK2G, CAST, CCDC88A, CD44, CD81, CD99, CDC14A, CDC14B, CDC42BPA, CEBPD, CECR2, CEP112, CEP350, CGNL1, CHD2, CHI3L1, CLIC4, CLIP1, CLIP4, CLU, CLYBL, CMIP, CMSS1, CNN3, CNTNAP3, CNTNAP3B, COG5, COL4A2, COL5A3, COLEC12, CPEB4, CPNE8, CPQ, CRIM1, CRISPLD1, CRYBG3, CTNNA1, CTNNA2, CYB5B, DAAM1, DAAM2, DAB2IP, DDR2, DENND4A, DEPP1, DGKB, DHRSX, DIP2B, DIP2C, DLC1, DLG2, DNAAF9, DNAH7, DOCK4, DPP6, DPYSL2, DRC11, DST, DTNA, DYM, ELF2, ELL2, ELOVL5, ENOSF1, ENTREP1, EPHA6, ERBIN, ERC1, ETV6, F3, FAM107A, FAM120B, FAM135A, FAM13C, FAM171B, FAM20C, FARP1, FAT3, FCHSD2, FGD4, FGF1, FGF2, FGFR2, FHIT, FIGN, FKBP5, FMN2, FNBP1, FNDC3B, FOXG1, FOXO1, FOXO3, FOXP1, FTH1, FTO, FYN, GAB1, GAB2, GABBR1, GFAP, GFRA1, GLG1, GLI2, GLIS3, GNA12, GNA14, GOLGA4, GPHN, GPM6B, GPT2, GRIA2, GRIA4, HDAC8, HILPDA, HIP1R, HIPK2, HIPK3, HIVEP2, HMBOX1, HOPX, HPSE2, HSD17B12, HSP90AA1, IFT88, IGF1R, IGFBP7, IL6R, IMMP2L, INPP5F, INSR, INTS10, IRAG1, IRS2, ITFG1, ITGA7, ITGB4, ITPKB, ITPKC, ITSN1, JAK1, JARID2, KALRN, KANSL1, KCND3, KCNQ3, KCTD3, KDM4C, KDM6A, KIAA0586, KIAA1328, KLF7, LDLRAD4, LGALS3, LGR4, LHFPL6, LIFR, LIMK2, LIMS1, LMO3, LONP2, LPP, LRIG1, LRRC3B, LRRC4C, LRRC7, LRRTM4, LUC7L3, MACF1, MAML2, MAOB, MAP2K5, MAP3K14, MAP3K5, MAP4, MAP4K4, MAP7, MAPRE2, MARCHF3, MARCHF6, MARK3, MAST4, MBNL1, MBNL2, MED12L, MED13L, MEIS2, MERTK, MFHAS1, MINK1, MKLN1, MRTFB, MSRA, MT-CO1, MT-CO2, MT-CO3, MT-ND1, MT-ND3, MT-ND4, MT1X, MT3, MTHFD1L, MTM1, MTMR1, MTMR3, MYH9, MYO9A, NAMPT, NAV2, NCAN, NCKAP5, NCOR1, NDRG1, NDRG2, NEK7, NEO1, NFAT5, NFE2L2, NFIA, NKAIN3, NPAS3, NRCAM, NRP1, NRXN1, NSD3, NT5C2, NTM, NTRK2, NTRK3, OGA, OPHN1, OSBPL11, OSBPL3, OSMR, OTUD7B, PALLD, PAM, PARD3, PARD3B, PCCA, PCGF5, PCLO, PDZRN4, PFKFB3, PGCKA1, PHACTR3, PHF21A, PHLPP1, PIAS1, PIK3R1, PIP4K2A, PIR, PITPNC1, PLAGL1, PLCB1, PLD5, PLEKHA5, PLEKHA6, PLEKHG1, PLOD2, PLSCR1, PLSCR4, PMP22, PNPLA8, PPFIA1, PPFIA2, PPP1R12B, PPP1R9A, PPP2R5C, PREX2, PRKCA, PROS1, PRRC2B, PRRX1, PSD2, PSMG4, PTCHD1, PTPN9, PTPRF, PTPRM, RALGDS, RANBP9, RBFOX2, RBMS3, RDX, RERE, RERG, REV3L, RFX4, RGL1, RGS20, RGS7, RHOBTB3, RIN2, RNF150, RNF19A, RUFY3, RYR3, S100B, SAMD4A, SAT1, SBF2, SCARA3, SEMA4B, SENP5, SERGEF, SERINC5, SFXN5, SGMS1, SHISA6, SHOC1, SLC14A1, SLC15A2, SLC1A3, SLC20A2, SLC25A18, SLC35D4, SLC38A1, SLC39A14, SLC43A2, SLC44A3, SLC4A4, SLC9A9, SMAD1, SMAD3, SMG6, SMURF2, SND1, SOD2, SORBS1, SOX9, SSBP2, ST8SIA1, STARD13, STAT3, STK24, STK3, STOM, STON2, STOX1, STXBP5, SYBU, SYT17, TAB2, TAFA1, TANC1, TBL1X, TCF7L2, TEX9, TGFB2, TGFBR3, TMBIM1, TMCC1, TMEM132B, TMEM132C, TMEM164, TMTC1, TMTC2, TNKS, TNRC6B, TPCN1, TPD52L1, TPST1, TRAF3, TRIO, TRPM3, TSC22D1, TULP3, TXNIP, UBAC2, UBE2B, UBE2H, ULK2, UNC5C, UNC5D, UTRN, VAV3, VPS13B, VPS13D, VTI1A, WASF2, WASF3, WDFY3, WIF1, WLS, WWOX, WWTR1, YAP1, YBX3, YTHDF1, ZBTB16, ZCCHC24, ZFHX3, ZFP36, ZFP36L1, ZFP36L2, ZFYVE28, ZIC1, ZNF292, ZNF438, ZNF608, ZNF98, ZSWIM6
Column: 41586_2025_9534_MOESM3_ESM.xlsx-Supplementary_Table_10-Unnamed_36

Paper: PMC12589125 (part 3 of 14)
